Source: Rummagene, which extracts columns of genes from supplementary tables. Genes are given as human symbols even where the study used another organism, and not in the table's order.

Genes (5): ATP6V0A2 GAPDH IL6 LAMP3 RELB
Column: 41419_2021_Article_4495.nxml--Target_gene
Caption: were normalized to the housekeeping gene, GAPDH. qRT-PCR primer sequences are mentioned in Table **3**  List of qRT-PCR primersLAMP3IL6RELBATP6V0A2GAPDH

Paper: PMC8748433
